Gene lists read by software from the paper's tables and supplementary files (Rummagene). Names were converted to human gene symbols, whatever the organism studied; row order is not kept.

Genes (30): FAIM2, TMEM160, KCTD15, VEGFA, DNM3, NUDT3, RSPO3, TFAP2B, MTCH2, MC4R, FANCL, NRXN3, HOXC13, PTBP2, MAP2K5, ZNRF3, CADM2, GNPDA2, DNAJC27, ITPR2, BDNF, FTO, QPCTL, LYPLAL1, SH2B1, TNNI3K, NEGR1, TMEM18, RPL27A, TBX15
Column: igas_a_1166519_sm4936.xlsx-Sheet1-Unnamed_1
Caption: Supplementary Table  Click here for additional data file

Paper: PMC4926774
